Paper: PMC12721099
Gene lists read by software from the paper's tables and supplementary files (Rummagene). Names were converted to human gene symbols, whatever the organism studied; row order is not kept.

Column: nihms-2123555.nxml--Gene
Genes (16): PGK1 PFKFB3 ENO1 PHGDH PKM PFKFB4 PFKFB2 LDHA PFKM GPI HK2 GAPDH UBC PDK1 ACTB PFKL
